Paper: PMC8320512
Gene lists read by software from the paper's tables and supplementary files (Rummagene). Names were converted to human gene symbols, whatever the organism studied; row order is not kept.

Column: Table_1.doc-0-Unnamed_0
Caption: Eotoxin, FGFbasic, G-CSF, GM-CSF, IP-10, MCP-1, MIP-1α, MIP-1β PDGF-bb, RANTES, TNF, and VEGA ( **Table S1**)  The profile of cytokines/chemokines/growth factors released by non- and LPS-stimulated neutrophils in healthy controls and HIV-infected individuals. Data are presented in pg/mL as means ± SD  Click here for additional data file
Genes (16): VEGFA, IL2, IL6, IL17A, IL7, IL1RN, IL10, IL13, IL9, TNF, IL15, CCL5, CCL2, IL4, CXCL10, IL5

Column: Table_6.xls-S_Tabel6-Supplementary_Tabel_6
Caption: as common for both groups, and four DNA peaks present only in HCs ( **Table S6**)  The list of all target genes in the GO term ‘Apoptotic process’ GO:0006915, ‘Histone methyltransferase complex GO:0035097 and ‘Histone acetyltransferase complex’ GO:0000123 divided into HIV specific, HC specific and common for both groups  Click here for additional data file
Genes (267): FBXO10, TFDP2, ARHGEF9, XRCC2, NR2E1, ZNF304, TEX261, ZNF205, GDF9, CSF1R, MARCHF7, TLE1, NCKAP1L, FGD4, CDK1, ATF6, AIFM2, WWOX, NLRC4, MAPT, ACTN2, PLA2G6, ARMCX5, DFFA, ATG5, ACER3, ARHGEF4, DAPK3, PSMC5, TRAP1, FGFR1, MTCH2, RPL26, MDK, CASP10, ATOX1, TMEM14A, TRAF5, LAMP3, HDAC6, ITGB3BP, DLC1, ALX4, EEF1A2, CTTN, CTNNA1, RPL10, GDNF, PSMD10, CASP4, MGMT, ANGPT1, TFAP2A, PAK4, ID1, GPX1, UNG, CEACAM5, CTSH, CASP8, MAP2K5, STXBP1, PTGS2, SRA1, TFAP2B, RPS7, MAP2K6, UBA52, AREL1, E2F1, PERP, STPG1, MOAP1, IL12A, IL20RA, CHM, NSMF, NET1, CAPN10, PRDX5, API5, FAS, CTNNBL1, NDRG1, PSEN2, TOP2A, IL6ST, PIK3CG, TP73, SDF2L1, BAG5, LRP1, BAG6, PPP1R13B, PRDX3, HDAC1, RET, PYCARD, NKX3-2, MAD2L1, ING3, BIRC3, IER3IP1, TIPE3, YAP1, AURKB, SFN, FZD3, ARHGEF19, MRE11, TAF9B, LMNA, PML, HSPB1, ZNF420, SLC7A11, ARHGAP10, RTKN2, UBB, NIBAN2, RABGGTA, ASNS, IL1B, COL18A1, CYP1B1, NLRP3, NMNAT1, ALDH1A3, SNCA, AIF1, LRP8, NKX3-1, SOCS2, CARD16, MPO, SRC, TRIM2, MAP3K12, MUL1, FOXQ1, STEAP3, HDAC4, ZC3H8, NDUFA13, NLRP12, CDK19, PRKCQ, AIFM1, MNAT1, NME1, HIP1R, ARAF, RBM10, DHODH, SEPTIN4, HPGD, CREB3L1, ALDH1A2, GPRASP2, YBX3, APIP, LRP6, PTPRC, TMEM161A, HMOX1, SOX2, ACER2, HMGN5, ATF2, FAIM, PIN1, NDNF, OGG1, LPAR1, CCL21, HMGA2, SARM1, CDK4, LEP, MYBL2, F3, DEPTOR, ITGAM, TNFSF10, IGBP1, CASP6, TBX1, FLT3, USP36, ADCY10, TNFRSF10A, GSTP1, TCTN3, MED1, APBB1, KIT, GPRASP3, ATP5IF1, MECOM, BAG4, LIG4, CCAR2, PHB2, BMP8A, RRN3, DRD3, STAMBP, HAX1, MYDGF, NONO, MDM4, CAPN2, PAFAH2, PPARGC1A, TFPT, ANXA1, MAPK8IP2, ASAH2, TMC8, ARG2, PNMA1, BNIP3, APH1A, TNFSF14, TCN1, CLEC7A, ITM2C, SUPV3L1, MAPK8IP1, SGK3, BIN1, TNF, RETREG1, NOP53, UBQLN1, BMP8B, LCMT1, ARHGEF16, RPS3A, ZMYND11, IRAK1, TPD52L1, ECT2, DELE1, FLT3LG, OSR1, TFAP4, CSNK2A2, INCA1, CARD6, CTH, ARHGEF26, SAP18, BCL2L12, IFIT3, PLEKHF1, SIRT4, UFL1, TM7SF3, MTOR, TLE5, ID3, CD74, DYRK3, GLO1, ARHGEF6, LATS1

Column: Table_6.xls-S_Tabel6-Unnamed_2
Genes (54): EIF2S1, AGAP2, SON, PRKCH, DHRS2, NOG, BTG1, YME1L1, SIRT2, DAPK1, GIMAP8, HTT, TAF9, KCNB1, SPHK2, THOC6, NDUFS3, FOXA1, DDIAS, PRKDC, CD40, MCL1, BBC3, MEIS3, AGO4, NCSTN, COA8, HSP90B1, CRYAB, ING4, NNT, TNFSF12, TRADD, NTSR1, VAV3, WNT10B, C3orf38, DDX42, TWIST1, POU3F3, POR, FBH1, TCP1, NOL3, SHC1, CARD10, HIF1A, PSENEN, ISL1, SHH, GDF7, SLIT2, IHH, IER3

Column: Table_6.xls-S_Tabel6-Unnamed_3
Genes (669): FANK1, MEF2C, BABAM2, PDPK1, RABGGTB, IGF2R, RARG, PIDD1, HEY2, NOD1, RRM2B, KIFAP3, PLCG1, PPT1, CASP3, PAM16, NFKBID, BMP6, PIK3CA, DNM1L, UFM1, ARHGEF7, PRKCG, ZPR1, FIGNL1, FRS2, PRKCD, TGFB1, IKBKB, RPS6, CDKN2A, HYPK, HRK, CDK5R1, RB1, PAK2, JUN, RHOB, CFLAR, VDAC2, RYBP, TMBIM6, FZD9, LATS2, DCPS, MYD88, SIN3A, ARHGDIA, PREX1, CASP9, TXNDC12, HMGB2, ICAM1, NANOS3, FCER1G, TXNDC5, ZNF346, RFFL, GRAMD4, EIF2AK4, RPS6KA1, YWHAQ, FNIP1, CAAP1, PRR7, JMY, APC, USP42, MIEN1, MFN2, RRP1B, KLF11, OMA1, PTK2B, FBXO11, HSPA1B, TRAF2, BAX, TNFRSF10B, DIP2A, HSF1, BTG2, FYN, FLNA, GRINA, ENO1, ITGA4, LYN, LRRK2, RPS27A, PHLDA3, GRN, FADD, CAMK1D, C5AR1, HS1BP3, BIRC6, PARP1, ACTN1, VAV1, SIAH2, PHLPP1, GNAI2, HNRNPK, UBE2Z, BCAP31, TIA1, PDCD4, KHDC1, NPM1, SIX4, ABL1, HYOU1, PRKRA, CTSZ, PROK2, ITPKB, PLAC8, DDX20, ZBTB16, CD274, SYNGAP1, FOXO3, SQSTM1, VHL, GADD45B, KIF14, SERINC3, P4HB, MADD, APH1B, PLEKHN1, FOSL1, HIGD1A, BRCA1, VCP, HSPD1, PPP2R1B, ARF4, ACVR1, GRK5, ERC1, ARHGEF3, HSPA1A, DNAJA3, TP53I3, DNMT1, ARHGEF1, SMAD6, GNAI3, NLRP1, RARA, TIGAR, INHBA, HIP1, EGLN3, ITCH, PTPMT1, ILK, LTBR, DAXX, STX4, MAP3K11, DAP, PDCD10, SLC9A1, SPRY2, MELK, PIM3, BNIP3L, PLK3, RAPGEF2, ZBTB7A, RELA, G0S2, TNFRSF12A, DDAH2, PDCD2, PPID, PRELID1, EIF2B5, CASP8AP2, BCL2A1, PRKCA, CYCS, RASSF2, C1QBP, RNPS1, ATG7, STK40, CXCR2, CBL, PLAGL2, ARHGEF2, MIF, BARD1, EGR1, YWHAZ, HERPUD1, TAX1BP1, ATF4, PPP1R10, ANXA4, ADAMTSL4, USP27X, TP53BP2, DNAJB6, MAP3K20, SOCS3, LGALS3, SRPK2, BCLAF1, PIK3R1, PRKCI, HTATIP2, RPS6KA3, INPP5D, NOTCH2, ZNF830, RAF1, IP6K2, TP53INP1, GAS1, BCL2L11, PLCG2, KRAS, WNT11, MICAL1, STAT1, SOX4, S100A9, TERF1, WDR73, CBX4, ZC3H12A, PDIA3, SGK1, FIS1, PPP3R1, SORT1, TRAF7, ING2, PRNP, MTCH1, RPS6KA2, ITPRIP, UBE2B, CD248, CAST, BCL3, PIK3CD, ITGB1, PSME3, AMBRA1, CASP2, PELI1, NHERF1, XIAP, MAZ, IFIT2, BAK1, MYBBP1A, PDCD6, HCAR2, DIPK2A, ANXA5, GADD45G, TGFBR1, ATAD5, MAPK8, ITGA6, TNFRSF1A, PMAIP1, PAWR, CD44, PPM1F, EEF1E1, ENDOG, ITGA5, ERP29, STK26, STK17A, SCRIB, BMP2, ZFAND6, AKT2, STK17B, PTTG1IP, TNIP2, SPTLC1, TIPE1, TRAF4, RNF157, GOLPH3, GAPDH, AKAP13, CCND2, IRF7, MYC, ERCC3, GPX4, ING5, OPA1, MAP3K5, PROC, CAMK2D, TNFAIP8, ARL6IP1, SOD1, TCF7, BNIP1, UBC, NFKB1, ITSN1, ARHGEF17, MARK4, NOC2L, SNX6, BCL6, TMBIM1, ACTN4, PELI3, AKT1, MNT, HSPA5, ANO6, ADORA2A, SKIL, NRBP2, SLK, ARL6IP5, GADD45A, FBXW7, CSNK2A1, GNA13, NAA38, FEM1B, S100A8, DLX1, DIABLO, SMAD3, BCL11B, SOS2, ANKRD13C, PLEKHG2, PTPN2, TYROBP, ZNF622, CASP1, APAF1, DNAJA1, LANCL1, STK3, CALR, ARRB1, STAT3, DEDD, EYA3, HIPK2, YWHAG, IVNS1ABP, DEDD2, EIF2AK3, RNF144B, IRS2, NR4A3, ARHGEF12, RTN4, MAP3K9, LGALS9, RACK1, BMF, GSN, TMF1, TNFRSF10C, CAT, RAD9A, EN2, NAE1, SPHK1, DSTYK, SPATA2, PTPA, NUAK2, VDR, ANP32B, PRKCZ, TNFRSF1B, ZFP36L1, BCL2, COPS5, CDC73, SYK, ARRB2, RHBDD1, MYO18A, PIM1, DUSP1, TRAF3, TRIM24, YWHAB, PDK4, MTDH, PLAUR, HCK, F2R, ZNF268, RPS6KB1, PPP1CA, TRIM35, HMGCR, FAM162A, ALKBH1, ZC3HC1, RSL1D1, BRAF, USP47, TFDP1, SYVN1, ADA, CIB1, FOXO1, LGALS1, EIF2AK2, CHCHD10, BFAR, CFDP1, TGFB3, MECP2, KANK2, SUDS3, BCL2L13, DUSP6, EGLN2, SIRT5, ADM, GRIN1, SETX, PTK2, CLCF1, AATF, FLCN, CHST11, AMIGO2, ATAD3A, RIPK3, OSGIN1, IGF1R, CDKN2D, AVEN, KDM2B, JAK2, STYXL1, CIDEB, IRF5, P2RX1, UBE2M, CRADD, SGMS1, WNT1, FGD3, SLC35F6, XBP1, TSPO, RBCK1, EEF2K, TRIO, TNFRSF10D, LDHA, ITGA1, KLHL20, TRAF6, MMP9, STIL, SERBP1, NF2, HDAC2, TSC22D3, MAP3K10, CFL1, PPP2R1A, BAG3, FKBP8, JAK3, MFF, ANKLE2, AARS1, PPARD, NFKBIA, GDF5, GCLM, ROCK1, MERTK, PRDM11, ABR, SEPTIN7, SLC25A27, BMPR1A, DOCK8, MAP2K4, CORO1A, DNAJC5, SMPD1, ZNF16, BIRC2, DNAJC3, CHD8, ZFP36, BCL2L1, PHIP, PLK1, KDM1A, RASA1, PRKAA1, NSMAF, HCLS1, PPP3CC, NME2, PDCD5, MAPK9, ATM, RASSF5, TARDBP, PRKN, MPZ, STK4, ATF3, SYCE3, RNF34, YWHAH, THRA, RPL11, RIPK2, NOD2, FOXC1, SOD2, HIPK3, SLC39A10, BIK, GSK3A, BID, NUP62, NACC2, RGL2, MAPK7, SIRT1, NF1, RHOA, SENP1, TYRO3, HMGB1, ARHGEF11, ADAR, SET, YWHAE, PIP5KL1, PSEN1, ITGAV, SFPQ, INHBB, PTMA, PIK3CB, RBM25, PTPN1, MSH2, RASSF3, URI1, CREBBP, STRADB, CDKN1B, PLK2, G6PD, SLC40A1, RB1CC1, TOMM22, NOTCH1, CTNNB1, HYAL2, CLN3, SAV1, NCK1, LHX4, PRMT2, ADNP, NQO2, SIAH1, GDF11, SP100, CTSC, DAD1, SRSF6, VEGFA, RBM5, HRAS, MAEA, IFT57, ADAM17, REST, MDM2, MNDA, EVI2B, RIPK1, FXN, NR4A2, KLF4, CARD8, CXCR4, NAA15, WDR35, ADAM8, RPS27L, FOXP1, CTSD, EGR3, TXNIP, DDX3X, ARHGEF18, AKT1S1, PIM2, SHQ1, NFE2L2, GSK3B, SH3RF1, PPIF, HSP90AB1, ERCC5, TRAF1, TMBIM4, SOS1, SELENOS, NCOA1, DDRGK1, CDKN1A, SERPINB9, TMEM219, MYB, TCF7L2, OXR1, ZMAT3, PIAS4, NAA35, HSPA9, CDC34, BRMS1, CTSB, PTEN, TWIST2, FAF1, MAP4K4, TNFAIP3, RPS3, NAA16, PA2G4, NCK2, PIAS1, DAPK2, MALT1, PARK7, RNF122, TPT1, BNIP2, SIGMAR1, CITED2, ADAM10, GCLC, RGCC, BAG1, CPEB4, E2F3

Column: Table_6.xls-S_Tabel6-Unnamed_5
Genes (5): SENP3, TCN1, TAF9, ZNF462, RBBP4

Column: Table_6.xls-S_Tabel6-Unnamed_6
Genes (13): RUVBL2, TAF6, LAS1L, ZNF827, TRIM37, MEN1, PRDM4, KAT8, KDM4A, HDAC9, PRMT5, WDR5, RBBP5

Column: Table_6.xls-S_Tabel6-Unnamed_7
Genes (58): PHF1, PHF20, KDM6A, WDR82, REST, ZNF335, HCFC2, EZH1, PAXIP1, TEX10, TAF4, RBBP7, RUVBL1, HDAC2, MCRS1, PHF19, RNF2, HCFC1, MTF2, SETD1A, ZNF451, PRDM10, TAF1, KMT2B, JARID2, KDM4C, CHD8, ZNF513, SETD1B, KDM5A, SIRT1, TAF7, POGZ, PAGR1, ZNF507, AEBP2, KDM5C, KMT2A, KDM4B, DPY30, ASH2L, PELP1, CXXC1, SUZ12, NCOA6, KMT2D, EED, KANSL1, E2F6, EZH2, MAX, MGA, KMT2C, BACC1, KDM5B, INO80C, KDM6B, EPOP

Column: Table_6.xls-S_Tabel6-Unnamed_9
Genes (19): BRD8, DPF3, OGT, WDR5, MBIP, KAT8, JADE3, TAF9B, TAF6, MORF4L2, TAF6L, SUPT7L, TCN1, DMAP1, KANSL3, RUVBL2, TAF2, PHF10, ING3

Column: Table_6.xls-S_Tabel6-Unnamed_11
Genes (58): EPC2, MRGBP, KANSL1, EPC1, ENY2, CREBBP, MORF4L1, MAP3K7, MCRS1, TAF5L, EP400, TAF4, TADA2B, ING5, MEAF6, BRD1, SGF29, ZZZ3, USP22, YEATS2, ING4, DPF2, PHF20, MSL2, TAF12, RUVBL1, KAT7, EP300, TADA1, KAT6A, POLE3, RSF1, BRPF1, ACTB, MSL1, TADA2A, JADE2, KANSL2, YEATS4, JADE1, KAT6B, ATXN7L3, SUPT20H, KAT5, KANSL1L, TAF7, POLE4, SUPT3H, UBAP2L, TAF5, BRPF3, DR1, TRRAP, KAT2B, MSL3, ACTL6A, HCFC1, TAF10

Column: Table_5.xlsx-Arkusz1-Supplementary_Tabel_5
Caption: cDNA was amplified in the presence of specific primers (RefSeq accession numbers provided in **Supplementary Table 5**)  The list of all tested mRNA for genes associated with activation of neutrophil via NF-κB. Data are presented as the relative fold differences between HIV and HC group  Click here for additional data file
Genes (136): RAF1, CD40, TNFRSF1B, TRAF3, TNFSF14, TNFRSF10A, CD80, NOD1, ICAM1, CARD11, TRAF6, CXCL9, TRADD, ALDH3A2, TNFRSF10B, ATF1, F3, IL10, IFNA1, CXCL10, C3, TIMP1, CD83, RHOA, CXCL1, MYD88, VCAM1, TLR6, EGR1, MMP9, ADM, CCR5, GADD45B, AGT, CASP8, IL4, AKT1, CCL5, FASLG, NCOA3, IRAK2, STAT3, MAP3K1, LTA, IFNB1, FADD, NQO1, CCND1, CFB, LTBR, CSF2, CSF2RB, HMOX1, TNFAIP3, IRF1, NR4A2, FOS, XIAP, SELE, TP53, TLR4, CD27, SNAP25, TRAF2, TLR2, EGFR, RIPK1, IL12B, IL15, MYC, IL6, SELP, TNF, MALT1, CCL11, CCL2, MAP2K6, STAT1, RELB, IFNG, TICAM2, IL2RA, NFKB1, IL1RN, STAT5B, CXCL2, BCL10, IRAK1, INS, LTB, CFLAR, TBK1, IKBKB, EGR2, NFKBIA, BCL2L1, IKBKE, BCL3, CXCL8, TLR9, IL2, NFKBIB, CASP1, F8, CSF3, TICAM1, TNFSF10, TLR3, IL1R1, CCL22, SOD2, BIRC2, CHUK, IL1B, CDKN1A, NFKB2, FAS, IL1A, PLAU, BIRC3, BCL2A1, CD69, TNFRSF1A, JUN, PTGS2, REL, RELA, NFKBIE, TLR1, IKBKG, F2R, CSF1, PDGFB, IL1R2, ELK1, PSIP1

Column: Table_3.xls-HIV1_vs_HC_all-Unnamed_20
Caption: closest to the promoter ID, distance to TSSs, as well as gene descriptions ( **Table S3**)  The list of all statistically significant differences in the peak density between HIV and HCs. The comparison was performed using MACS algorithm. All selected peaks were sorted from the highest statistically significant value to the lowest one. All selected peaks have been assigned to appropriate annotation, closest to the promoter ID, distance to TSSs, as well as gene descriptions  Click here for additional data file
Genes (251): THEMIS2, EMX1, MYO1F, NRG2, HNRNPA2B1, KCNK3, OR2S2, FIGN, NEURL3, SLC32A1, SHISA9, STX10, DLL4, PHOSPHO1, NEFM, ETS2, MAFB, PRAM1, FZD2, ADGRL2, LSP1, USB1, ADRB2, TUBB8B, GRN, SH2D3C, WNT10A, FAXC, BAG2, FOXG1, ZIC1, NFE2L1, GBX1, WNT10B, MPEG1, XAF1, RGMA, KLHL14, CCDC85C, HDDC3, DLX6, DLX1, ADGRE3, CDH22, NLRP6, SRSF1, ADCY1, DLX5, DCTD, KCNF1, LRRTM1, POU4F3, CHRNA10, TUBB3, UBE2V2, BHLHE22, ZNF579, BMP6, PXN, SP5, MYL6, ELAPOR1, ASPDH, SCN3B, BCOR, CHD7, TBX2, TGIF1, RPS26, KCNAB2, LOC124906010, GAL3ST3, NTN1, ZNF865, PANX2, INA, CTU1, ETF1, TRAF4, ACCS, APEH, TMEM245, GLMN, TMEM272, KY, PRLHR, CDA, CD93, SHISA2, PHLDA3, HOXC4, VWC2, KCNA3, ADRB1, ZNF423, ATXN1L, HOXA2, IHH, LGALS9, MSI1, PAQR9, ZCCHC14, TMEM151A, TMEM229B, IL16, SLC8A2, DUX4, PCDHAC2, CHMP6, H2AC25, B4GAT1, PLXND1, YBX1, ACOT4, JPH2, JPH4, KCNC1, KDM2A, SNX21, LHX9, NHEJ1, TBR1, GTF2IRD2, CXXC5, RBM4, ASIC4, TCF15, CELSR2, ZNF513, UNC45B, WIZ, CHRM1, POU3F3, TMEM121, KCNB1, LPAR5, SDCBP, SPSB1, PEX7, JAG2, NEUROD2, ZNF521, CDK5R2, RHOG, NR5A2, MEX3C, HOXB5, RNF213, PYGM, CWH43, AGAP2, CASK, ARL4C, KCNJ9, TRPM6, VENTX, JUND, MYC, NRXN2, MBD6, GRM7, EPHB2, HSPA2, PTCHD4, LRRC10B, NTSR1, BTBD17, CKB, TEX264, NOL3, ZBTB46, UBE2QL1, KCTD1, JPH1, HOXC9, SHISA7, NCOA6, SMARCD3, PPP1R12B, MEX3A, SLC15A3, PROS1, HMGB2, CSRP2, CPNE8, HRAS, CACNG4, TLX3, FZD5, CD40, KDM3B, DENND3, ZNF595, PCDH17, MFNG, LOC102724594, CRYAB, AHDC1, MAF, CXCL8, NLRC5, MGAT3, EGR3, PAH, LIN28A, SMAD6, CXCR5, HTR1A, CLEC7A, CNNM1, XKR6, BCL11B, ZNF462, SLC12A5, NYAP1, ZNF777, NR4A2, DPEP2, CTNND2, GNG4, HOXB9, FGF16, GRWD1, SHKBP1, ZIC2, TMEM160, NOG, TCF7L1, FZD9, SNX14, FASTK, TNRC6B, RASA3, GDAP1, FUCA2, HOXC5, TMTC1, TFAP2E, SDC2, CACNA1G, PCDH8, PSAT1, LRRC37A, CEACAM3, HTR7, GDAP1L1, GPR61, KCNG3, ZNF276, EPSTI1, RASSF2

Column: Table_3.xls-HIV1_vs_HC_all-Unnamed_21
Genes (250): CNNM1, CXCR5, SHISA7, SLC32A1, JPH2, TBX2, MAF, TMEM151A, ZNF777, SHISA2, EMX1, NEFM, ZNF579, MPEG1, MSI1, GTF2IRD2, VENTX, ADRB2, TBR1, FZD9, CTNND2, NCOA6, PXN, NRXN2, SCN3B, KCNB1, IHH, PLXND1, HOXB9, RHOG, CXCL8, PYGM, B4GAT1, CRYAB, KCTD1, PEX7, RPS26, TRAF4, TRPM6, HTR7, FOXG1, RASSF2, UBE2QL1, KLHL14, EGR3, MYO1F, SLC15A3, ZNF865, GLMN, GNG4, PCDH17, PSAT1, ZNF462, CASK, BCOR, NEUROD2, DLX6, ATXN1L, CXXC5, NR5A2, ETS2, ADCY1, KY, PAH, ZNF423, ZNF276, DCTD, BAG2, NOG, MEX3A, TEX264, FAXC, NTSR1, IL16, HMGB2, LGALS9, PRLHR, LSP1, CTU1, FGF16, TMEM229B, HNRNPA2B1, ADGRL2, TLX3, NRG2, SHISA9, PROS1, CSRP2, PRAM1, KDM2A, POU4F3, PHLDA3, CDK5R2, LIN28A, CWH43, MGAT3, KCNJ9, ZBTB46, SPSB1, TCF7L1, EPSTI1, TMEM245, JPH4, MYC, LRRC37A, ADGRE3, GAL3ST3, NLRC5, GRWD1, HSPA2, GPR61, DLX5, SLC12A5, NYAP1, CELSR2, ACCS, ASIC4, TNRC6B, HOXC9, MBD6, LOC102724594, ACOT4, ZIC1, VWC2, SMARCD3, UBE2V2, NR4A2, SMAD6, NTN1, CLEC7A, LRRTM1, SNX14, PCDH8, HOXC5, PHOSPHO1, GRN, PANX2, XAF1, RBM4, UNC45B, ZNF521, HTR1A, ADRB1, CHMP6, WNT10A, TFAP2E, HDDC3, BTBD17, MFNG, TCF15, NOL3, SRSF1, CEACAM3, ZIC2, RASA3, DLX1, CHRNA10, HOXC4, CACNA1G, LHX9, SHKBP1, MAFB, ELAPOR1, LRRC10B, HOXB5, XKR6, PTCHD4, STX10, CDH22, TMEM272, H2AC25, FZD2, CD40, CDA, JUND, PPP1R12B, BHLHE22, KCNK3, BMP6, GDAP1L1, AHDC1, KCNG3, USB1, MEX3C, TUBB3, RGMA, SLC8A2, ZNF595, GDAP1, SH2D3C, RNF213, SDC2, GBX1, KDM3B, AGAP2, ASPDH, DUX4, KCNAB2, CHD7, CHRM1, ZNF513, PAQR9, KCNA3, ZCCHC14, THEMIS2, KCNF1, HRAS, NEURL3, INA, TMEM160, APEH, CKB, CPNE8, FASTK, SNX21, OR2S2, BCL11B, SP5, KCNC1, FIGN, NHEJ1, CACNG4, ARL4C, FUCA2, DENND3, DLL4, TMTC1, ETF1, POU3F3, MYL6, NFE2L1, DPEP2, EPHB2, WNT10B, TMEM121, JAG2, LPAR5, SDCBP, HOXA2, CCDC85C, WIZ, PCDHAC2, NLRP6, CD93, TGIF1, FZD5, YBX1, TUBB8B, GRM7, JPH1
